Gene lists read by software from the paper's tables and supplementary files (Rummagene). Names were converted to human gene symbols, whatever the organism studied; row order is not kept.

Genes (8): GPX1, GPX2, GPX3, GPX4, GPX5, GPX6, GPX7, GPX8
Column: ijms-15-03319.pdf-0-Name; ijms-15-03319-s001.pdf-1-Unnamed_0
Caption: were found, which represent putative TsGPX1, TsGPX2, TsGPX3, TsGPX5, TsGPX6, TsGPX7, and TsGPX8, respectively (**Table S1**)

Paper: PMC3958914
